Gene lists read by software from the paper's tables and supplementary files (Rummagene). Names were converted to human gene symbols, whatever the organism studied; row order is not kept.

Genes (37): VTI1A SORT1 LDLR PRAG1 CILP2 KCNK5 CBFA2T3 ADAMTS7 SLC22A3 PAX2 NRXN1 FOXO3 MTHFR GSTP1 BMPR1B FTO EBF1 SIRT6 SIRT1 ZHX2 PPCDC PRMT9 VEGFA MTHFD1L NOS2 SOD2 CYP2R1 CCDC71L SLC2A13 SFXN2 APOA5 AIG1 SIRT3 IL6 PCSK9 APOE NOS1
Column: v1.xml-Tab_1-Gene

Paper: PMC10517863
